Paper: PMC5712226
Gene lists read by software from the paper's tables and supplementary files (Rummagene). Names were converted to human gene symbols, whatever the organism studied; row order is not kept.

Column: v1.xml-Table_2-Target_Gene_s
Genes (13): BDNF, COMT, DCLK1, DDC, HFE, MAOA, MET, NRG1, NRG3, NRN1, NRXN1, SLC6A4, ZNF804A
